Source: Rummagene, which extracts columns of genes from supplementary tables. Genes are given as human symbols even where the study used another organism, and not in the table's order.

Genes (9): BIRC6, CAPN1, CAPNS1, GABARAP, GAPDH, MLST8, NAMPT, PTEN, WDFY3
Column: JO2020-4728947.nxml--ARGgene
Caption: to the value of the correlation coefficient, the top 10 lncRNAs are presented in **Table 1**  Top 10 negative and positive co-expression of autophagy genes and related lncRNAs based on the value of the correlation coefficientNegative-corMLST8CAPN1GABARAPGAPDHCAPNS1Positive-corBIRC6WDFY3NAMPTPTEN

Paper: PMC7603611
